Paper: PMC7519254 (part 1 of 4)
Gene lists read by software from the paper's tables and supplementary files (Rummagene). Names were converted to human gene symbols, whatever the organism studied; row order is not kept.

Column: pnas.2002806117.sd04.xlsx-Signatures_in_3C_D_and_5E_F-Genes
Genes (8): ADA CD38 CFL1 DHRS3 EZH2 FGFBP2 IL7R VSIR

Column: pnas.2002806117.sd04.xlsx-Signatures_in_3C_D_and_5E_F-Unnamed_4
Genes (10): ACOXL CCL3 CD24 COTL1 EPSTI1 FCRL6 GPR183 IL40 PLA2G4B STK38

Column: pnas.2002806117.sd04.xlsx-Signatures_in_3C_D_and_5E_F-Unnamed_5
Genes (11): CYTIP GCNT4 HDAC5 JDP2 LMNA MAD2L2 SRGN STMN1 SYCE1L TGFBR3 WARS1

Column: pnas.2002806117.sd04.xlsx-Signatures_in_3C_D_and_5E_F-Unnamed_6
Genes (12): ANKRD17 ARPC2 CCL3 CD109 CD226 CDH5 GNLY IL40 KLLN MYO7A NR4A3 SVIL

Column: pnas.2002806117.sd04.xlsx-Signatures_in_3C_D_and_5E_F-Unnamed_7
Genes (12): GOLIM4 NR1H3 PARP3 PDCD6IP PSMB3 RNASE6 SGK1 SPON2 TCF7 TMCC3 TNFSF13B VCAM1

Column: pnas.2002806117.sd04.xlsx-Signatures_in_3C_D_and_5E_F-Unnamed_8
Genes (12): ADAM8 BCL2L11 CXCR5 IGLL5 LGALS1 MALT1 MGAT4A PIP4K2A PRKAB2 SAMD3 UQCR10 VCAM1

Column: pnas.2002806117.sd04.xlsx-Signatures_in_3C_D_and_5E_F-Unnamed_9
Genes (11): ARF6 CD55 CENPH DUX4 IGFBP3 KLRF2 MXRA7 PSMA4 SHLD3 TSPAN2 WARS1

Column: pnas.2002806117.sd04.xlsx-Signatures_in_3C_D_and_5E_F-Unnamed_10
Genes (10): ANTXR2 CST7 ENC1 HAVCR2 KLRG1 MICA NLRP3 RASGRP1 RTP4 SNAP47

Column: pnas.2002806117.sd04.xlsx-Signatures_in_3C_D_and_5E_F-Unnamed_11
Genes (11): DUSP6 GBP1 GZMH IFITM2 KLRC4-KLRK1 LAIR1 LGALS9 NAMPT PER1 RASGRF2 TNFRSF13C

Column: pnas.2002806117.sd04.xlsx-Signatures_in_3C_D_and_5E_F-Unnamed_12
Genes (11): ADAM8 CHAF1A CHST4 CLIC1 EXOSC6 FASLG FOSL2 HMGB3 ID3 ROBO3 ZEB2

Column: pnas.2002806117.sd04.xlsx-Signatures_in_3C_D_and_5E_F-Unnamed_13
Genes (12): A2M CALCRL CES1 EGR1 IFI6 IL23R PARP3 PRDX3 RASGRP1 SOD1 TANC1 TK1

Column: pnas.2002806117.sd04.xlsx-Signatures_in_3C_D_and_5E_F-Unnamed_14
Genes (11): ATP5PF CPNE3 EBI3 FCGR3A KLRG1 MCM5 MX1 SHLD1 STT3B TOM1L1 TSPYL2

Column: pnas.2002806117.sd04.xlsx-Signatures_in_3C_D_and_5E_F-Unnamed_15
Genes (12): ARHGEF1 CD96 CDH17 FCER1G GZMM HOPX LSM2 PEAK1 RNF212B SEMA4C SERPINB9 YPEL5

Column: pnas.2002806117.sd04.xlsx-Signatures_in_3C_D_and_5E_F-Unnamed_16
Genes (12): AOAH CSRNP1 FCER2 GPRIN3 HNRNPK MTHFD1 PLEKHG3 PSMB2 RNF41 SMC4 TEX9 TNIP1

Column: pnas.2002806117.sd04.xlsx-Signatures_in_3C_D_and_5E_F-Unnamed_17
Genes (12): CAP1 CDK6 CENPE CEP295NL FASLG GZMA PRDX3 REL SBK1 SPART TLR6 ZBTB1

Column: pnas.2002806117.sd04.xlsx-Signatures_in_3C_D_and_5E_F-Unnamed_18
Genes (11): C14orf93 CCL26 DBNDD2 HOPX IRF8 PAXIP1 PGK1 SERPINB1 SKIL SNAP47 USH1C

Column: pnas.2002806117.sd04.xlsx-Signatures_in_3C_D_and_5E_F-Unnamed_19
Genes (11): ACTR3 AKR1B15 CDO1 IFI35 KLRB1 KRTCAP2 NDUFB3 PDIA3 PIK3R1 RAB27B SIRT1

Column: pnas.2002806117.sd04.xlsx-Signatures_in_3C_D_and_5E_F-Unnamed_20
Genes (11): ACTR2 CLCF1 DDX1 FOXP1 MAML2 MT2A NKG7 NOD1 PSMA1 SCML1 SKA2

Column: pnas.2002806117.sd04.xlsx-Signatures_in_3C_D_and_5E_F-Unnamed_21
Genes (12): BCAP29 CD247 CEBPA GATA3 GBP4 GOLGA8R GRAP2 IL2 LILRB2 NCALD NDUFB3 RGCC

Column: pnas.2002806117.sd04.xlsx-Signatures_in_3C_D_and_5E_F-Unnamed_22
Genes (12): ANXA5 CD81 CEBPB CTDSP2 FABP5 IKZF1 KLRF1 NHSL2 PFKFB3 PXN PYCARD YWHAQ

Column: pnas.2002806117.sd04.xlsx-Signatures_in_3C_D_and_5E_F-Unnamed_23
Genes (12): CD274 CXCL13 HNRNPA3 IFI27L2 KLRD1 MYADM PLK2 RAD50 SIRPB1 SNRNP35 TCF7 UBE2F

Column: pnas.2002806117.sd04.xlsx-Signatures_in_3C_D_and_5E_F-Unnamed_24
Genes (12): AURKB BTN2A2 CBR1 CIP2A CXCR6 KIF20A MSH6 PTPN4 PTTG1 TMED9 VAMP5 ZFP36L2

Column: pnas.2002806117.sd04.xlsx-Signatures_in_3C_D_and_5E_F-Unnamed_25
Genes (11): ADCY1 ENTPD1 EZR FEM1B GCSH MYOM2 PARP9 SPINK2 TBX21 USP36 VAV3

Column: pnas.2002806117.sd04.xlsx-Signatures_in_3C_D_and_5E_F-Unnamed_26
Genes (11): ACP5 ANXA1 CDH13 CTSW CYP17A1 CYSLTR1 EPSTI1 GPNMB HELLS ISG20 TC2N

Column: pnas.2002806117.sd04.xlsx-Signatures_in_3C_D_and_5E_F-Unnamed_27
Genes (12): ACTR1A EHD4 FAM177A1 HLA-A HNRNPA0 KCTD6 MAD2L2 OAS2 PDCD1 S1PR1 SF3B5 SSH2

Column: pnas.2002806117.sd04.xlsx-Signatures_in_3C_D_and_5E_F-Unnamed_28
Genes (11): AIFM1 BTG2 GSTO1 HLA-B LIAS MERTK MYBL1 NR1D2 OPTN PRF1 TRAFD1

Column: pnas.2002806117.sd04.xlsx-Signatures_in_3C_D_and_5E_F-Unnamed_29
Genes (11): CCL5 CHI3L1 ENTPD1 HLA-C IER3 MRPL41 PIBF1 SIRPG TIPIN TSC22D2 YAF2

Column: pnas.2002806117.sd04.xlsx-Signatures_in_3C_D_and_5E_F-Unnamed_30
Genes (12): AKAP9 BCL2L11 BLOC1S1 CEBPB DUSP10 FXYD1 HLA-E RGS3 RIPOR2 SH3BP5L ST14 TC2N

Column: pnas.2002806117.sd04.xlsx-Signatures_in_3C_D_and_5E_F-Unnamed_31
Genes (12): BATF BUB3 C12orf75 CDK2 COX5A DTX1 HLA-F HOOK1 PDGFB STAT4 UBE2F USP18

Column: pnas.2002806117.sd04.xlsx-Signatures_in_3C_D_and_5E_F-Unnamed_32
Genes (12): CEBPG GPD2 HLA-G IL17F NUCLEOLIN PLAC8 RBM7 RGPD5 SELENOP SLCO3A1 SNRPD1 TRAFD1

Column: pnas.2002806117.sd04.xlsx-Signatures_in_3C_D_and_5E_F-Unnamed_33
Genes (12): BCL6 BST2 CDK3 CIAO2B FIBP HFE ITM2C NEU1 RAP2A TACC3 TNFSF13B TREX1

Column: pnas.2002806117.sd04.xlsx-Signatures_in_3C_D_and_5E_F-Unnamed_34
Genes (12): ADCY7 CCL4 CCR9 CDK4 CLTA GZMB HERPUD1 HLX IFRD1 LRRC8A S1PR1 SPC25

Column: pnas.2002806117.sd04.xlsx-Signatures_in_3C_D_and_5E_F-Unnamed_35
Genes (12): C12orf75 CCL4L2 CXCL13 DBI HPX HSPH1 KLF3 MEI4 NUP93 PARK7 PDE4B TCEANC2

Column: pnas.2002806117.sd04.xlsx-Signatures_in_3C_D_and_5E_F-Unnamed_36
Genes (12): CXCR6 GSK3B HSPD1 IL10RA LILRB1 NMI NPNT NR4A1 PLAC8 PSME3 TSEN54 TUSC2

Column: pnas.2002806117.sd04.xlsx-Signatures_in_3C_D_and_5E_F-Unnamed_37
Genes (11): CDK5 CLU DNPH1 GZMB HSPA5 IGFLR1 MALT1 MGLL NCLN NLRP10 TOP2A

Column: pnas.2002806117.sd04.xlsx-Signatures_in_3C_D_and_5E_F-Unnamed_38
Genes (11): ADCY8 FGFBP2 IL1B ISG15 KDELR1 KLRK1 MCM8 NME6 PAPOLA PCNA TIPE2

Column: pnas.2002806117.sd04.xlsx-Signatures_in_3C_D_and_5E_F-Unnamed_39
Genes (11): ACP5 CCR7 CDK6 CST7 CX3CR1 IL1R1 NDUFB7 NLRP3 SPINK5 TSPO UBASH3B

Column: pnas.2002806117.sd04.xlsx-Signatures_in_3C_D_and_5E_F-Unnamed_40
Genes (11): CCL4L1 FXYD7 GBP5 IL2 LILRB4 MRPL28 MSN PSMD14 SERPINE2 SLCO3A1 TIRAP

Column: pnas.2002806117.sd04.xlsx-Signatures_in_3C_D_and_5E_F-Unnamed_41
Genes (11): CHUK CMTM8 CTDSPL DUT FABP5 FARSA IL4 MEIS3 NOL4L RIPK3 SNRPD1

Column: pnas.2002806117.sd04.xlsx-Signatures_in_3C_D_and_5E_F-Unnamed_42
Genes (11): BTN3A1 CDK7 COX5A GSTP1 IL6 ISG20 LMNA MYO1F PGLYRP2 PYCARD SLC25A45

Column: pnas.2002806117.sd04.xlsx-Signatures_in_3C_D_and_5E_F-Unnamed_43
Genes (11): C1QTNF3 CD160 CDK8 EPHA4 GBP2 GIMAP7 IL6R KLRD1 MRPL51 MT2A SYNPO

Column: pnas.2002806117.sd04.xlsx-Signatures_in_3C_D_and_5E_F-Unnamed_44
Genes (11): ANXA11 CALHM6 CPT1A GBP5 GLMN IL6ST NLRC3 OASL RIDA RXRA SNRPE

Column: pnas.2002806117.sd04.xlsx-Signatures_in_3C_D_and_5E_F-Unnamed_45
Genes (10): ADCYAP1 AQP9 ARHGAP11A CDK9 CYCS HHLA2 IL12A IL7R RANBP1 SORL1

Column: pnas.2002806117.sd04.xlsx-Signatures_in_3C_D_and_5E_F-Unnamed_46
Genes (11): ACTR1A CORO1A GSTO1 IL12B IL22RA2 ITIH5 NOP10 NRP2 PTGDR SPRY1 ZAP70

Column: pnas.2002806117.sd04.xlsx-Signatures_in_3C_D_and_5E_F-Unnamed_47
Genes (10): CALM3 DUSP10 EPCAM GABARAPL2 GPR183 IL12RB1 PIK3AP1 PSMB10 PYCARD SPRY2

Column: pnas.2002806117.sd04.xlsx-Signatures_in_3C_D_and_5E_F-Unnamed_48
Genes (11): CDC20B CDKN1A CLU FDFT1 GTF3C6 IL18 LEF1 SEMA4C SHLD3 STAT1 SYNE1

Column: pnas.2002806117.sd04.xlsx-Signatures_in_3C_D_and_5E_F-Unnamed_49
Genes (11): CCR5 CDK2AP2 CHST12 CMTM7 LTA NME4 PSME2 RCN1 RORA RRAD SERPINA3

Column: pnas.2002806117.sd04.xlsx-Signatures_in_3C_D_and_5E_F-Unnamed_50
Genes (9): AMIGO1 GSTO1 LRRK2 MFAP1 PDCD1 PYHIN1 SH3GLB1 TREX1 ZMPSTE24

Column: pnas.2002806117.sd04.xlsx-Signatures_in_3C_D_and_5E_F-Unnamed_51
Genes (11): C12orf75 CCR5 CD300A CDKN1B CMA1 HLA-A MLH1 OAS3 PSTPIP2 SCML4 TACC2

Column: pnas.2002806117.sd04.xlsx-Signatures_in_3C_D_and_5E_F-Unnamed_52
Genes (11): AKAP8 CCR1 EIF2AK4 HLA-DRA IGFLR1 MPP7 SLFN12L SPRED1 STX1A SUB1 VSIG4

Column: pnas.2002806117.sd04.xlsx-Signatures_in_3C_D_and_5E_F-Unnamed_53
Genes (10): ADGRG1 AP2S1 BRD3 CCR3 HLA-DMA MIPEP MSH2 TPRG1 TUSC2 UBE2L6

Column: pnas.2002806117.sd04.xlsx-Signatures_in_3C_D_and_5E_F-Unnamed_54
Genes (10): CCR4 CHRNA4 DBI FAM3C P2RX7 PKD2L2 RBBP4 S1PR5 SLAMF7 STAG1

Column: pnas.2002806117.sd04.xlsx-Signatures_in_3C_D_and_5E_F-Unnamed_55
Genes (10): CCR5 CDKN1C CHRNB2 CYTH3 FHIT FOXP3 GNG5 HSD17B10 KLRC4-KLRK1 ZNRF3

Column: pnas.2002806117.sd04.xlsx-Signatures_in_3C_D_and_5E_F-Unnamed_56
Genes (11): CCR6 CD8A CDKN2A CHST2 EXOSC3 MXI1 NLRP3 STMP1 SYCE1L TALDO1 VAMP5

Column: pnas.2002806117.sd04.xlsx-Signatures_in_3C_D_and_5E_F-Unnamed_57
Genes (11): CCR7 CD2BP2 HMBS ICE1 IL23A MAEA NDUFAB1 SORBS3 STOM SURF4 TIRAP

Column: pnas.2002806117.sd04.xlsx-Signatures_in_3C_D_and_5E_F-Unnamed_58
Genes (11): ACKR2 BATF CD2 CYRIB PAK4 PGLYRP2 PIM1 PITPNM2 PRUNE1 PTGER2 SAMD9L

Column: pnas.2002806117.sd04.xlsx-Signatures_in_3C_D_and_5E_F-Unnamed_59
Genes (11): CD244 CDKN2B CMKLR1 GZMH IQGAP2 NDUFS2 PGLYRP3 SASH3 SLA SYTL1 TYROBP

Column: pnas.2002806117.sd04.xlsx-Signatures_in_3C_D_and_5E_F-Unnamed_60
Genes (11): BACC1 BIN2 EIF4E IFNG KATNB1 LTB4R PLXDC1 PRR13 PTPN12 SHLD2 SLAMF6

Column: pnas.2002806117.sd04.xlsx-Signatures_in_3C_D_and_5E_F-Unnamed_61
Genes (11): CCNO CD164 CGAS CNR1 E2F1 GNG5 KLF2 MGAT4A RIF1 STAT1 TKTL1

Column: pnas.2002806117.sd04.xlsx-Signatures_in_3C_D_and_5E_F-Unnamed_62
Genes (10): CDKN2C CNR2 FCRL1 GALM LAMP2 PATL2 PRKCQ PSMB2 S1PR5 SLC44A1

Column: pnas.2002806117.sd04.xlsx-Signatures_in_3C_D_and_5E_F-Unnamed_63
Genes (11): ADGRG1 CD1D CDKN2D CNTF FCRL3 LAIR1 LAMTOR1 NHERF1 PDIA6 PRKCZ RANBP1

Column: pnas.2002806117.sd04.xlsx-Signatures_in_3C_D_and_5E_F-Unnamed_64
Genes (11): B2M COMMD3 GALNT10 GTF3C6 HAVCR2 IKZF1 LITAF REG3G THRA TNF TNFRSF13C

Column: pnas.2002806117.sd04.xlsx-Signatures_in_3C_D_and_5E_F-Unnamed_65
Genes (11): BARD1 CD200R1 CD63 CLC COPZ1 GLIPR2 PGAM1 PTPRC RRAGB SPICE1 TAPT1

Column: pnas.2002806117.sd04.xlsx-Signatures_in_3C_D_and_5E_F-Unnamed_66
Genes (11): CDKN3 DNAJB13 EXOSC6 IL17RE PSMA4 PVR RANBP1 SPINT2 TBCD UBE2L3 ZNF839

Column: pnas.2002806117.sd04.xlsx-Signatures_in_3C_D_and_5E_F-Unnamed_67
Genes (11): ADM CAMKK1 CHMP2A JAML LSM2 MS4A1 NECTIN2 NPM2 PHACTR2 SAE1 TPST2

Column: pnas.2002806117.sd04.xlsx-Signatures_in_3C_D_and_5E_F-Unnamed_68
Genes (11): ATP5PF CCL19 CLEC2B CLPTM1 HMG20B IL31RA MAP2K6 PDCD1 PRF1 SOCS2 THEMIS

Column: pnas.2002806117.sd04.xlsx-Signatures_in_3C_D_and_5E_F-Unnamed_69
Genes (11): ADORA1 APBA2 ARL4C CITED2 CLTA GZMK LSM6 MEA1 PSMB11 TRAPPC4 XCL1

Column: pnas.2002806117.sd04.xlsx-Signatures_in_3C_D_and_5E_F-Unnamed_70
Genes (11): ADORA2A ANXA1 CCR6 CIRSR EXOSC9 GCSAM HSD17B12 NFKBIZ PAPOLB TUBA1B TWF2

Column: pnas.2002806117.sd04.xlsx-Signatures_in_3C_D_and_5E_F-Unnamed_71
Genes (11): ADORA2B AK2 ARPC5L CCR7 INTS5 PBK PDIA6 SLC11A1 SLC20A1 SLFN5 TUBB3

Column: pnas.2002806117.sd04.xlsx-Signatures_in_3C_D_and_5E_F-Unnamed_72
Genes (11): BACC1 BLOC1S1 CALR CRH GIMAP5 H2BC18 LPGAT1 STAT6 TMIGD2 TTLL4 TUBB4A

Column: pnas.2002806117.sd04.xlsx-Signatures_in_3C_D_and_5E_F-Unnamed_73
Genes (11): BAX CRHBP GPBP1L1 H1-5 HELLS IL1R2 KLF6 MAP3K7 NUTF2 STAT4 TUBB4B

Column: pnas.2002806117.sd04.xlsx-Signatures_in_3C_D_and_5E_F-Unnamed_74
Genes (10): ADORA3 BTK BTN2A2 CXCR6 EID1 GMFG IPCEF1 MAP3K8 PRDX5 RASAL3

Column: pnas.2002806117.sd04.xlsx-Signatures_in_3C_D_and_5E_F-Unnamed_75
Genes (10): ADORA2A BCAS4 CMA1 CRP FAXC SYCP2 TFRC TMEM165 UQCRFS1 ZCCHC18

Column: pnas.2002806117.sd04.xlsx-Signatures_in_3C_D_and_5E_F-Unnamed_76
Genes (10): ANAPC10 DCTN3 ETFB PLCG1 PPA1 PSMB9 RAET1E SIRPA TGFB1 TMEM65

Column: pnas.2002806117.sd04.xlsx-Signatures_in_3C_D_and_5E_F-Unnamed_77
Genes (10): ATP5MK BRCA1 C1orf162 CR1 DEDD PARP4 RACK1 SQOR TNF TXN2

Column: pnas.2002806117.sd04.xlsx-Signatures_in_3C_D_and_5E_F-Unnamed_78
Genes (10): ADARB1 CR2 EPDR1 GDPD5 HLA-DQA1 MAPK14 PTPN6 PUF60 TBX21 TP53BP1

Column: pnas.2002806117.sd04.xlsx-Signatures_in_3C_D_and_5E_F-Unnamed_79
Genes (10): ANAPC11 C3 CSF1 DOCK11 ICA1 INTS6L NDC80 SIT1 TNFSF8 TWF2

Column: pnas.2002806117.sd04.xlsx-Signatures_in_3C_D_and_5E_F-Unnamed_80
Genes (9): ACTN4 B4GALT1 CSF1R FKBP1A GPR65 IDH2 PRMT5 SIRPA TRAF2

Column: pnas.2002806117.sd04.xlsx-Signatures_in_3C_D_and_5E_F-Unnamed_81
Genes (10): COPZ1 CSK KLRG1 LRFN5 PRKAR1A RNF128 SORBS1 TRAF6 TUBGCP3 TXN

Column: pnas.2002806117.sd04.xlsx-Signatures_in_3C_D_and_5E_F-Unnamed_82
Genes (10): C2CD4A DECR1 DOCK9 HLA-DRA IFT80 MRPL24 PIK3R6 PSMB2 RBM14 TNFSF4

Column: pnas.2002806117.sd04.xlsx-Signatures_in_3C_D_and_5E_F-Unnamed_83
Genes (9): AP2S1 CCR2 CDC123 CKLF GPNMB IL34 PHF21A POGLUT3 TICAM1

Column: pnas.2002806117.sd04.xlsx-Signatures_in_3C_D_and_5E_F-Unnamed_84
Genes (10): AGPAT4 ANP32A AP2S1 C16orf54 MAD2L2 MRPS34 NLRP4 RC3H1 RRM1 UNG

Column: pnas.2002806117.sd04.xlsx-Signatures_in_3C_D_and_5E_F-Unnamed_85
Genes (9): FUT8 IL23R ITGB1 KIF22 NSD2 S100A11 TACC3 TICAM1 TNRC6C

Column: pnas.2002806117.sd04.xlsx-Signatures_in_3C_D_and_5E_F-Unnamed_86
Genes (10): BORCS7 BST2 CTLA4 IL23R PIBF1 RBX1 SNX9 TOMM5 USP53 ZP3

Column: pnas.2002806117.sd04.xlsx-Signatures_in_3C_D_and_5E_F-Unnamed_87
Genes (10): ATP6V1E1 FAM161A FZD5 HSD17B10 NFAM1 NOP10 SHLD1 SLC4A7 SMC2 TADA3

Column: pnas.2002806117.sd04.xlsx-Signatures_in_3C_D_and_5E_F-Unnamed_88
Genes (9): ATAD5 CALM3 CARM1 CD2BP2 CTNNB1 FOS HPF1 PYDC2 SQOR

Column: pnas.2002806117.sd04.xlsx-Signatures_in_3C_D_and_5E_F-Unnamed_89
Genes (10): CD8B CEBPA CTPS1 DAB2IP HLA-DQA1 MYLIP PSMB3 SMARCD3 STX7 TYMS

Column: pnas.2002806117.sd04.xlsx-Signatures_in_3C_D_and_5E_F-Unnamed_90
Genes (10): CD300A CYBA EGR2 GBP1 MYBBP1A NFAM1 NFKBID PGAM1 RNF181 ZCRB1

Column: pnas.2002806117.sd04.xlsx-Signatures_in_3C_D_and_5E_F-Unnamed_91
Genes (10): AUTS2 BTLA CIB1 CYBB DEF6 MX1 SKAP1 SMARCA5 SRI STAP2

Column: pnas.2002806117.sd04.xlsx-Signatures_in_3C_D_and_5E_F-Unnamed_92
Genes (10): CEP43 CXADR CYLD DCTN2 IPO7 RAB10 SELL TNFRSF9 TNFSF13 TPRG1L

Column: pnas.2002806117.sd04.xlsx-Signatures_in_3C_D_and_5E_F-Unnamed_93
Genes (10): BNIP3 CDC14A CYLD CYP19A1 FRAT2 HLA-DMA RIPK2 SH2D1A SQOR ZNRD2

Column: pnas.2002806117.sd04.xlsx-Signatures_in_3C_D_and_5E_F-Unnamed_94
Genes (10): ACSS1 DDT FADD NAPSA PSMC2 RAET1L SERPINB1 STX3 UBD XAF1

Column: pnas.2002806117.sd04.xlsx-Signatures_in_3C_D_and_5E_F-Unnamed_95
Genes (10): DCTN2 DEGS1 DHX9 FAM241A IL18R1 KIF20B NKX2-3 PHPT1 PSME2 SMKR1

Column: pnas.2002806117.sd04.xlsx-Signatures_in_3C_D_and_5E_F-Unnamed_96
Genes (9): AP2M1 CALM3 CD1A CD40LG DELE1 LAMTOR5 NLRP6 SEC11A TESC

Column: pnas.2002806117.sd04.xlsx-Signatures_in_3C_D_and_5E_F-Unnamed_97
Genes (10): AGER APOL2 CD1B CD55 DYNLRB1 IL23A NOD1 TACC2 TOX TWSG1

Column: pnas.2002806117.sd04.xlsx-Signatures_in_3C_D_and_5E_F-Unnamed_98
Genes (10): ARMC3 CASP3 CD1C CENPA DNASE1 KCNA3 RHOC SNRPC THYN1 ZFPM1

Column: pnas.2002806117.sd04.xlsx-Signatures_in_3C_D_and_5E_F-Unnamed_99
Genes (10): AP1G1 CCNB1 CD1D DNASE1L3 FILIP1 HSD17B11 MRPS34 PSMC1 SMC2 UBE2A

Column: pnas.2002806117.sd04.xlsx-Signatures_in_3C_D_and_5E_F-Unnamed_100
Genes (10): AGT CD1E CTSL DDOST ERN2 IL21 LEF1 NELFCD NUTF2 SARNP

Column: pnas.2002806117.sd04.xlsx-Signatures_in_3C_D_and_5E_F-Unnamed_101
Genes (10): AGTR1 CENPC ITGA5 NDUFS6 NMU PARP14 PHB2 RNF168 RSAD2 RUVBL1

Column: pnas.2002806117.sd04.xlsx-Signatures_in_3C_D_and_5E_F-Unnamed_102
Genes (9): AGTR2 CD4 DLG1 FCRL6 GOLM1 PDIA6 PSMB3 TMEM179B USP16

Column: pnas.2002806117.sd04.xlsx-Signatures_in_3C_D_and_5E_F-Unnamed_103
Genes (10): AGER CD28 CHMP2A CST3 ECM1 MBTD1 NME1-NME2 P3H4 PPIL1 TMX4

Column: pnas.2002806117.sd04.xlsx-Signatures_in_3C_D_and_5E_F-Unnamed_104
Genes (10): ACSL6 BAK1 CD80 DOCK2 GIMAP1 HEXIM1 IKZF3 S1PR3 SLC25A11 STMN1

Column: pnas.2002806117.sd04.xlsx-Signatures_in_3C_D_and_5E_F-Unnamed_105
Genes (9): AHCY BUD31 DPP4 DSCC1 IL27RA NUDT21 PDLIM1 SLC49A4 SPAG5

Column: pnas.2002806117.sd04.xlsx-Signatures_in_3C_D_and_5E_F-Unnamed_106
Genes (10): ARHGEF2 C9orf152 CCL5 CD40 DTX1 EDNRB EZH2 RIPK2 STAMBP TMEM179B

Column: pnas.2002806117.sd04.xlsx-Signatures_in_3C_D_and_5E_F-Unnamed_107
Genes (10): BTF3L4 CENPE DUSP3 EGFR EIF6 PARP9 PSMD4 RNF130 SOCS5 USP3

Column: pnas.2002806117.sd04.xlsx-Signatures_in_3C_D_and_5E_F-Unnamed_108
Genes (9): ANKRD42 ANO6 ANXA5 BTBD19 CD3D CRAMP1 GPR183 PSMB10 TXNIP

Column: pnas.2002806117.sd04.xlsx-Signatures_in_3C_D_and_5E_F-Unnamed_109
Genes (9): C12orf75 CENPF CTSC EFNB1 EPHA2 JAKMIP1 MANSC1 PXN UBE2L6

Column: pnas.2002806117.sd04.xlsx-Signatures_in_3C_D_and_5E_F-Unnamed_110
Genes (9): AHSG EFNB2 GAS2L1 MYC PHF13 PMVK PRKCH RTRAF TALDO1

Column: pnas.2002806117.sd04.xlsx-Signatures_in_3C_D_and_5E_F-Unnamed_111
Genes (9): EFNB3 FCGRT GAR1 GLRX3 LARP7 MTHFD2 NLRC3 RGS14 SULF2

Column: pnas.2002806117.sd04.xlsx-Signatures_in_3C_D_and_5E_F-Unnamed_112
Genes (9): AIF1 ANAPC11 BLOC1S2 COX5A EGR1 KHDRBS1 PFKP PGM2L1 SMIM3

Column: pnas.2002806117.sd04.xlsx-Signatures_in_3C_D_and_5E_F-Unnamed_113
Genes (8): AHR CELA1 CTCF CYC1 DUT PERP RAB33B ZCCHC10

Column: pnas.2002806117.sd04.xlsx-Signatures_in_3C_D_and_5E_F-Unnamed_114
Genes (9): ATG16L2 CGRRF1 EGR3 ELANE MRPL13 PDCD5 PSMA2 SSBP2 ZAP70

Column: pnas.2002806117.sd04.xlsx-Signatures_in_3C_D_and_5E_F-Unnamed_115
Genes (9): ATP5MC3 CDK2AP2 CDKN3 CGREF1 NLRC3 NLRP7 PACC1 RBCK1 TCF7

Column: pnas.2002806117.sd04.xlsx-Signatures_in_3C_D_and_5E_F-Unnamed_116
Genes (9): AIF1 ATP5PB C1orf21 CHMP5 CORO2A DKK3 ELF3 RRAGA SERPINB1

Column: pnas.2002806117.sd04.xlsx-Signatures_in_3C_D_and_5E_F-Unnamed_117
Genes (9): ADRB2 CEP57 CETN1 ELF4 EMC7 PSMB8 TP53INP1 TWF2 UNC13D

Column: pnas.2002806117.sd04.xlsx-Signatures_in_3C_D_and_5E_F-Unnamed_118
Genes (9): CETN2 EPHX2 GSAP IDH2 JAK1 LAG3 NCOR2 SEC63 TXLNA

Column: pnas.2002806117.sd04.xlsx-Signatures_in_3C_D_and_5E_F-Unnamed_119
Genes (9): AMZ2 APLF CETN3 EPO GSTP1 IL2RG MPG PASK XPNPEP1

Column: pnas.2002806117.sd04.xlsx-Signatures_in_3C_D_and_5E_F-Unnamed_120
Genes (9): AKT1 DOP1B ERH GBP4 PACS1 SNRPF STARD4 UNC13D USP39

Column: pnas.2002806117.sd04.xlsx-Signatures_in_3C_D_and_5E_F-Unnamed_121
Genes (9): ARPP19 ESR1 HID1 IRF7 NDUFC1 POLD3 RASGRP2 SMCHD1 TIGIT

Column: pnas.2002806117.sd04.xlsx-Signatures_in_3C_D_and_5E_F-Unnamed_122
Genes (9): CFL1 ETS1 GAPT GBP1 MCM10 MDH2 RIOX2 TP53BP2 VCP

Column: pnas.2002806117.sd04.xlsx-Signatures_in_3C_D_and_5E_F-Unnamed_123
Genes (9): ADAMTS9 ATP1B1 CLEC2D DCTN3 EP300 F2 GCNT1 NUDC SF3B6

Column: pnas.2002806117.sd04.xlsx-Signatures_in_3C_D_and_5E_F-Unnamed_124
Genes (9): ARPC5L BIRC5 EPHB1 ERH F2R MTO1 PLK4 RAD51AP1 SP140

Column: pnas.2002806117.sd04.xlsx-Signatures_in_3C_D_and_5E_F-Unnamed_125
Genes (9): ABCD1 CIMIP7 CLPB EPO HMGN3 KLRD1 NDUFA12 RIMKLB STAG3

Column: pnas.2002806117.sd04.xlsx-Signatures_in_3C_D_and_5E_F-Unnamed_126
Genes (9): ERBB2 F2RL1 FRMD4B GPR171 LIMS1 SHKBP1 STAG2 TUBB2A YES1

Column: pnas.2002806117.sd04.xlsx-Signatures_in_3C_D_and_5E_F-Unnamed_127
Genes (9): BANF1 CD63 CD96 ERCC1 F3 NAP1L4 NCF1 PTTG2 SLC39A10

Column: pnas.2002806117.sd04.xlsx-Signatures_in_3C_D_and_5E_F-Unnamed_128
Genes (8): AKT1 DNAJC15 F8 FCRL3 GIPC1 NDUFC2 RHOA RSAD2

Column: pnas.2002806117.sd04.xlsx-Signatures_in_3C_D_and_5E_F-Unnamed_129
Genes (9): ABI3 F12 F2RL1 HECA KXD1 LYAR NES PSMC3 SRGAP3

Column: pnas.2002806117.sd04.xlsx-Signatures_in_3C_D_and_5E_F-Unnamed_130
Genes (9): FABP4 FANCA IDH2 PLK2 PLK4 PON2 PSMG2 SBF2 WFIKKN2

Column: pnas.2002806117.sd04.xlsx-Signatures_in_3C_D_and_5E_F-Unnamed_131
Genes (9): ATP5MC3 FANCA FANCD2 NMI PARP8 PRDX5 SORL1 TSR1 ZMYND11

Column: pnas.2002806117.sd04.xlsx-Signatures_in_3C_D_and_5E_F-Unnamed_132
Genes (9): ARPP19 CRTAP DYNLL2 FANCD2 MT1F PIK3CD PTK2B SNRPD1 TMX1

Column: pnas.2002806117.sd04.xlsx-Signatures_in_3C_D_and_5E_F-Unnamed_133
Genes (8): FCER1G HM13 MS4A2 NEK6 PEX26 SHCBP1 STOML2 TMEM258

Column: pnas.2002806117.sd04.xlsx-Signatures_in_3C_D_and_5E_F-Unnamed_134
Genes (9): CD160 CLTA FBLN7 FCER1G FCGR2B RPS6KA1 SYN3 ZNF268 ZNHIT1

Column: pnas.2002806117.sd04.xlsx-Signatures_in_3C_D_and_5E_F-Unnamed_135
Genes (7): ADGRG3 CTLA4 FCGR2B OXSR1 PAM PDGFD RASGRP1

Column: pnas.2002806117.sd04.xlsx-Signatures_in_3C_D_and_5E_F-Unnamed_136
Genes (9): ATP5MF FGF10 NAPEPLD RPL37A SAMD9 SDCCAG8 SEC61G SMIM14 TPX2

Column: pnas.2002806117.sd04.xlsx-Signatures_in_3C_D_and_5E_F-Unnamed_137
Genes (9): ABCD2 CYB561 ENTR1 FKBP1A GABBR1 GIMAP6 NELFCD PMF1 RRM2

Column: pnas.2002806117.sd04.xlsx-Signatures_in_3C_D_and_5E_F-Unnamed_138
Genes (9): ACYP1 HRH4 IKZF3 NDUFB7 NLRP1 SDF2L1 SNRPD3 TMEM63A TUBGCP2

Column: pnas.2002806117.sd04.xlsx-Signatures_in_3C_D_and_5E_F-Unnamed_139
Genes (9): DBI FKBP1B LAG3 LILRB1 LRP10 LY96 PSMC3 RARA SBNO2

Column: pnas.2002806117.sd04.xlsx-Signatures_in_3C_D_and_5E_F-Unnamed_140
Genes (9): ALYREF CHMP4A CNIH4 FOXF1 GPX8 ICAM2 IFI6 USP19 ZBTB1

Column: pnas.2002806117.sd04.xlsx-Signatures_in_3C_D_and_5E_F-Unnamed_141
Genes (9): ABCF1 ATP5PF DOCK5 GFUS ITGB7 JTB KLRK1 NCF1 PLXND1

Column: pnas.2002806117.sd04.xlsx-Signatures_in_3C_D_and_5E_F-Unnamed_142
Genes (9): BLCAP CDK19 CXCR4 LAP3 PAXIP1 PSMA4 SCML4 SLC35G1 SSNA1

Column: pnas.2002806117.sd04.xlsx-Signatures_in_3C_D_and_5E_F-Unnamed_143
Genes (9): ACAA2 ADORA2A FNBP1 FOSB FOXJ1 KDM6B NDUFB4 SMYD2 TXNL4A

Column: pnas.2002806117.sd04.xlsx-Signatures_in_3C_D_and_5E_F-Unnamed_144
Genes (9): CDC14B DYNLL1 ETFA FDPS RGS16 STAB1 STAG3 SUGT1 SWAP70

Column: pnas.2002806117.sd04.xlsx-Signatures_in_3C_D_and_5E_F-Unnamed_145
Genes (9): AKT3 CCDC28B CYC1 FLOT2 FN1 GADD45G IRF2 LASP1 LY9

Column: pnas.2002806117.sd04.xlsx-Signatures_in_3C_D_and_5E_F-Unnamed_146
Genes (9): ABLIM1 BRD4 BRK1 EHMT2 JMJD6 PFKFB1 PSMD4 RFX1 TAP1

Column: pnas.2002806117.sd04.xlsx-Signatures_in_3C_D_and_5E_F-Unnamed_147
Genes (8): CIAO2A DBF4 FARP1 FHIP1B FLT3 FOLR2 NDUFC2 TIMM8B

Column: pnas.2002806117.sd04.xlsx-Signatures_in_3C_D_and_5E_F-Unnamed_148
Genes (9): DTL FOS NUDT5 OAS2 PBX4 PLCL2 PTPN6 SPIN1 UBXN2B

Column: pnas.2002806117.sd04.xlsx-Signatures_in_3C_D_and_5E_F-Unnamed_149
Genes (9): BTG3 COMMD7 ERCC1 FLT3LG FPR1 LDHA LDLRAD4 SESN1 TSTD1

Column: pnas.2002806117.sd04.xlsx-Signatures_in_3C_D_and_5E_F-Unnamed_150
Genes (9): FPR2 LSM7 MAPRE2 NMRAL1 NOTCH2 NSG1 NT5C3A PDHB TMEM131L

Column: pnas.2002806117.sd04.xlsx-Signatures_in_3C_D_and_5E_F-Unnamed_151
Genes (8): CCNI CD27 EIF3CL FPR3 HHEX IFI16 KIF13B SASH3

Column: pnas.2002806117.sd04.xlsx-Signatures_in_3C_D_and_5E_F-Unnamed_152
Genes (9): COPS5 ICOSLG KCNJ8 LY96 PRR7 SNRPA TMX1 VAMP5 ZNF367

Column: pnas.2002806117.sd04.xlsx-Signatures_in_3C_D_and_5E_F-Unnamed_153
Genes (9): ARID5A GLIPR1 GZMM KIF2C LDLRAP1 NCSTN SHPK UBE2L3 UFD1

Column: pnas.2002806117.sd04.xlsx-Signatures_in_3C_D_and_5E_F-Unnamed_154
Genes (9): FAM199X IL17RA MDH1 MOB1A SERINC4 STAT2 TFRC TLK2 TNFRSF13B

Column: pnas.2002806117.sd04.xlsx-Signatures_in_3C_D_and_5E_F-Unnamed_155
Genes (9): APOL2 CDKN2D CLCF1 HSBP1 NR4A2 PRDM14 RAB35 SDHC SNX6

Column: pnas.2002806117.sd04.xlsx-Signatures_in_3C_D_and_5E_F-Unnamed_156
Genes (9): ALOX5 CA5B FAM20A MCL1 NUCB1 PATZ1 PSMG2 RPL17 TDRKH
